Source: Rummagene, which extracts columns of genes from supplementary tables. Genes are given as human symbols even where the study used another organism, and not in the table's order.

Genes (16): MAN1A1, CNTN2, B3GAT1, NMNAT3, ACTG2, INSIG2, DMRT2, INTS6L, AREG, SYNDIG1, RND3, OLFM3, CSMD1, BCAR3, RAD23B, IL1B
Column: v1.xml-TABLE_II-GENE

Genes (11): TMEM14B, MRPS21, PLEKHA6, PTAFR, LAMB3, SFPQ, DCC, TP73, CDK14, MIIP, CELF3
Column: v1.xml-TABLE_III-GENE

Paper: PMC9661879
